Paper: PMC7950113 (part 8 of 9)
Source: Rummagene, which extracts columns of genes from supplementary tables. Genes are given as human symbols even where the study used another organism, and not in the table's order.

Column: mmc4.xlsx-14-C1264R_Comparisons-Unnamed_1
Caption: Supplemental Table S3
Genes (2153): AAAS, AACS, AARS1, AARS2, AASS, ABCB1, ABCB7, ABCD3, ABCE1, ABCF1, ABCF2, ABCF3, ABHD10, ABRAXAS2, ACAA2, ACACA, ACAD9, ACADM, ACADSB, ACAT1, ACAT2, ACBD3, ACIN1, ACLY, ACO2, ACOT1, ACOT7, ACOT8, ACOX1, ACP1, ACSL3, ACTA2, ACTB, ACTBL2, ACTL6A, ACTN1, ACTN4, ACTR1A, ACTR2, ACTR3, ADAM10, ADAMTS1, ADAR, ADAT3, ADRM1, ADSL, ADSS2, AFDN, AFG2B, AFG3L2, AFTPH, AGPAT1, AGPS, AGRN, AHCY, AHCYL1, AHCYL2, AHSA1, AHSG, AIFM1, AIMP1, AK1, AK2, AK6, AKAP12, AKAP8, AKT1, AKT2, AKT3, ALB, ALDH16A1, ALDH18A1, ALDH1A2, ALDH1B1, ALDH3A2, ALDH7A1, ALDH9A1, ALDOA, ALG1, ALG2, ALOX12B, ALYREF, AMPD2, ANAPC7, ANK2, ANK3, ANKHD1, ANKLE2, ANKRD17, ANKRD52, ANKS1A, ANLN, ANP32A, ANP32B, ANXA1, ANXA11, ANXA2, ANXA3, ANXA4, ANXA5, ANXA6, ANXA7, AP1B1, AP1G1, AP1M1, AP1S2, AP2B1, AP2M1, AP3B1, AP3D1, AP3S1, APAF1, APBA2, APEX1, API5, APIP, APMAP, APOD, APPL1, APRT, ARCN1, ARF4, ARF5, ARFGAP1, ARFGAP3, ARG1, ARGLU1, ARHGAP17, ARHGDIA, ARHGEF1, ARHGEF2, ARHGEF5, ARID1A, ARIH1, ARIH2, ARL2, ARL3, ARL6IP5, ARL8B, ARMC6, ARPC2, ARPC3, ARPC4, AS3MT, ASB6, ASCC2, ASCC3, ASF1A, ASNS, ASPH, ASPSCR1, ASS1, ATAD3A, ATAD3B, ATE1, ATG2B, ATG3, ATG4B, ATG7, ATG9A, ATIC, ATL1, ATP13A1, ATP1A1, ATP2A2, ATP2B1, ATP2B4, ATP5F1A, ATP5F1B, ATP5F1C, ATP6V1A, ATP6V1B2, ATP6V1H, ATPAF2, ATRN, ATXN10, ATXN2L, AUP1, AVEN, AZGP1, B3GALT6, BABAM1, BAG2, BAG5, BAZ1B, BCAP31, BCAT1, BCCIP, BCL10, BCLAF1, BCS1L, BIRC6, BLM, BMP1, BMS1, BOD1L1, BOLA2, BPNT1, BRIP1, BSG, BTAF1, BTF3, BTF3L4, BUB1, BUB1B, BUB3, BYSL, BZW1, BZW2, C1QBP, C5orf22, CA2, CAD, CALCOCO1, CALM1, CALML5, CALR, CALU, CAMK1D, CAMK2D, CAND1, CANX, CAP1, CAPN1, CAPN2, CAPRIN1, CAPZA1, CAPZA2, CAPZB, CARM1, CARS1, CARS2, CASK, CASP14, CASP3, CASP8, CAST, CAT, CBR1, CBS, CBX3, CC2D1A, CCAR2, CCDC12, CCDC124, CCDC47, CCDC50, CCDC6, CCDC97, CCM2, CCPG1, CCT2, CCT3, CCT4, CCT5, CCT6A, CCT7, CCT8, CDC123, CDC34, CDC37, CDC5L, CDK1, CDK2, CDK4, CDK5, CDK5RAP3, CDK6, CDK9, CDKAL1, CDS2, CENPM, CEP55, CFAP20, CFL1, CFL2, CHAC2, CHAF1A, CHCHD3, CHD4, CHD7, CHEK2, CHERP, CHID1, CHM, CHML, CHORDC1, CHPF, CHPF2, CHRNA5, CHST14, CHTF18, CHUK, CIAO1, CIC, CIRBP, CKAP4, CKAP5, CKB, CKMT1A, CLASP1, CLASP2, CLCC1, CLIC1, CLIC4, CLNS1A, CLPB, CLPP, CLPTM1L, CLPX, CLTA, CLTC, CLU, CLUH, CMAS, CMPK1, CNBP, CNDP2, CNOT1, CNOT12, CNP, CNPY2, COCH, COL14A1, COLGALT1, COMT, COPA, COPB1, COPB2, COPE, COPG1, COPG2, COPS2, COPS3, COPS4, COPS5, COPS6, COPS7A, COPS7B, COPS8, COPZ1, COQ8A, CORO1C, CORO7, COTL1, COX4I1, COX5A, CPNE1, CPNE3, CPOX, CPSF3, CPVL, CRELD2, CRLF3, CRNKL1, CROCC, CRTAP, CRYZL1, CS, CSDE1, CSE1L, CSK, CSNK2A1, CSNK2A2, CSNK2B, CSTF1, CSTF2T, CSTF3, CTBP2, CTDP1, CTNNA1, CTNNB1, CTNND1, CTPS1, CTSD, CTSZ, CTTN, CTU2, CUL1, CUL2, CUL3, CUL4A, CUL4B, CUL5, CWF19L1, CYB5R3, CYFIP1, CYFIP2, CYRIB, DAD1, DARS1, DARS2, DBN1, DBNL, DCAF5, DCAF6, DCAF7, DCD, DCPS, DCTN1, DCTN2, DCTN5, DCTPP1, DCXR, DDB1, DDI2, DDOST, DDT, DDX1, DDX17, DDX19B, DDX21, DDX23, DDX39A, DDX39B, DDX3X, DDX42, DDX46, DDX47, DDX5, DDX55, DDX56, DDX6, DEK, DENND4A, DENR, DERA, DFFA, DHCR24, DHCR7, DHRS7, DHX15, DHX16, DHX30, DHX34, DHX38, DHX57, DHX9, DIABLO, DIAPH1, DICER1, DIDO1, DIP2B, DIS3, DLAT, DLD, DLGAP5, DLST, DMAC2, DNAH5, DNAJA1, DNAJA2, DNAJA3, DNAJB1, DNAJB11, DNAJB12, DNAJB2, DNAJB6, DNAJC10, DNAJC11, DNAJC2, DNAJC3, DNAJC7, DNAJC9, DNM1L, DNM2, DNMT1, DOCK11, DOCK4, DOCK7, DPH1, DPH2, DPM1, DPP9, DPYSL2, DPYSL3, DPYSL5, DRG1, DRG2, DSC1, DSC2, DSG1, DSG2, DSP, DTL, DTYMK, DUS1L, DUSP3, DUT, DYNC1H1, DYNC1I2, EARS2, EBNA1BP2, ECD, ECE2, ECH1, ECHS1, ECI2, ECPAS, EDC4, EDEM3, EDRF1, EEA1, EEF1A1, EEF1D, EEF1G, EEF2, EEF2K, EFHD2, EFTUD2, EHD4, EIF1AX, EIF2AK4, EIF2B2, EIF2B3, EIF2B4, EIF2B5, EIF2D, EIF2S1, EIF2S2, EIF2S3, EIF3A, EIF3B, EIF3C, EIF3CL, EIF3D, EIF3E, EIF3F, EIF3G, EIF3H, EIF3I, EIF3J, EIF3K, EIF3L, EIF3M, EIF4A1, EIF4A3, EIF4B, EIF4G1, EIF4G2, EIF4G3, EIF4H, EIF5, EIF5A, EIF5B, EIF6, ELAC2, ELAVL1, ELMO2, ELP1, ELP2, ELP3, ELP4, EMC1, EMC2, EMC3, EMC4, EMD, EMG1, EML4, ENAH, ENO1, EOGT, EPB41L2, EPB41L3, EPHX1, EPPK1, EPRS1, EPS15, EPS15L1, ERAP1, ERCC3, ERCC6L, ERLEC1, ERLIN1, ERLIN2, ERO1A, ERO1B, ERP29, ERP44, ESPL1, ESYT1, ESYT2, ETF1, ETFA, ETFB, EXOC1, EXOC2, EXOC4, EXOC8, EZR, FABP5, FAF1, FAF2, FAM120B, FAM241A, FAM91A1, FANCD2, FANCI, FARSA, FARSB, FASN, FASTKD5, FBL, FBXO2, FBXO22, FBXO30, FBXO9, FBXW9, FDFT1, FDXR, FEN1, FERMT2, FH, FHIP2A, FHL1, FIBP, FKBP10, FKBP3, FKBP4, FKBP5, FKBP8, FKBP9, FLAD1, FLG, FLG2, FLII, FLNA, FLNB, FLOT1, FLOT2, FMR1, FNBP1, FOXRED2, FRG1, FSCN1, FTO, FTSJ3, FUBP1, FUBP3, FUCA2, FXR1, FXR2, G3BP1, G6PD, GABPA, GALK1, GANAB, GAPDH, GAPVD1, GART, GATAD2A, GATD3, GBF1, GCLM, GCN1, GDI2, GEMIN4, GEMIN5, GFM1, GFPT1, GFPT2, GGCT, GGH, GGNBP2, GIGYF2, GINM1, GINS1, GK, GK3, GLA, GLDC, GLMN, GLRX3, GLUD1, GLUL, GMDS, GMPPA, GMPS, GNA11, GNA14, GNAI1, GNAI2, GNAI3, GNAQ, GNAS, GNE, GNL1, GNL2, GNL3, GNPAT, GNPDA1, GOLGA2, GOPC, GOT1, GOT2, GPATCH2, GPD1L, GPD2, GPHN, GPI, GPKOW, GPN1, GPN3, GPS1, GPX1, GRAMD1A, GRB2, GRHPR, GRIPAP1, GRPEL1, GRPEL2, GRSF1, GRWD1, GSDMA, GSK3B, GSN, GSPT1, GSPT2, GSR, GSTM3, GSTP1, GTF2B, GTF2I, GTF3C1, GTF3C3, GTF3C4, GTF3C5, GTPBP1, GTPBP3, GUSB, H2AX, H2BC12, H2BC21, H2BC26, H4C1, HACD2, HACD3, HACL2, HADH, HADHA, HADHB, HARS1, HARS2, HAT1, HAUS1, HAUS4, HAUS5, HAUS6, HAUS8, HAX1, HBS1L, HDAC1, HDAC2, HDAC6, HDDC2, HDGF, HDGFL2, HDLBP, HEATR5B, HECTD1, HECTD3, HELLS, HERC5, HEXA, HEXB, HEXIM1, HGH1, HGS, HIBCH, HK1, HK2, HLA-A, HLA-B, HLA-C, HLA-G, HMGCS1, HMGN2, HMGN3, HMMR, HNRNPA1, HNRNPA2B1, HNRNPA3, HNRNPAB, HNRNPC, HNRNPD, HNRNPDL, HNRNPF, HNRNPH1, HNRNPK, HNRNPL, HNRNPM, HNRNPR, HNRNPU, HNRNPUL1, HNRNPUL2, HOOK1, HPF1, HPRT1, HRNR, HS1BP3, HSD17B4, HSDL1, HSDL2, HSP90AA1, HSP90AB1, HSP90B1, HSPA14, HSPA1A, HSPA2, HSPA4, HSPA4L, HSPA5, HSPA6, HSPA8, HSPA9, HSPB1, HSPBP1, HSPD1, HSPH1, HTATSF1, HTRA1, HTRA2, HTT, HUWE1, HYOU1, HYPK, IAH1, IARS1, IARS2, IBA57, IDE, IDH1, IDH2, IDH3A, IFIT5, IFRD1, IGBP1, IGF2BP1, IGF2BP2, IGF2BP3, IK, IKBIP, IKBKG, ILF3, ILKAP, IMMT, IMPA2, IMPDH1, IMPDH2, INF2, INHBE, INPP5F, INPP5K, INTS2, INTS3, IPO4, IPO5, IPO7, IPO8, IPO9, IQGAP1, IQGAP2, IQSEC1, IRAK1, IRF2BPL, IRGQ, IRS4, ISYNA1, ITPA, ITPK1, ITPR3, IVD, JMJD6, JMY, JUP, KARS1, KAT7, KATNA1, KCMF1, KCTD12, KDM5C, KHSRP, KIF11, KIF1A, KIF1B, KIF1C, KIF2A, KIF2C, KIF4A, KIF5B, KIF5C, KIFBP, KLC1, KLC2, KPNA1, KPNA2, KPNA4, KPNB1, KPRP, KRI1, KRT1, KRT10, KRT13, KRT14, KRT15, KRT16, KRT17, KRT18, KRT19, KRT2, KRT23, KRT31, KRT33B, KRT35, KRT36, KRT4, KRT5, KRT6A, KRT6B, KRT6C, KRT73, KRT76, KRT77, KRT78, KRT79, KRT8, KRT80, KRT83, KRT85, KRT9, KTN1, L2HGDH, LAGE3, LAMB1, LAMB2, LAMB3, LAMC1, LANCL1, LANCL2, LAP3, LARP1, LARP4, LARP4B, LARP7, LARS1, LARS2, LAS1L, LASP1, LBR, LCP1, LDHA, LDHB, LDLR, LETM1, LGALS3, LGALS3BP, LGMN, LIG3, LIMD1, LIN7C, LLGL1, LMAN1, LMNA, LMNB1, LMNB2, LNPEP, LONP1, LPCAT1, LPL, LRBA, LRP1, LRP8, LRPAP1, LRPPRC, LRRC40, LRRC47, LRRC59, LRRFIP1, LRSAM1, LSG1, LSM1, LSM14A, LSM2, LTA4H, LTN1, LTV1, LUC7L, LUC7L2, LUC7L3, LUZP1, LYN, LYRM7, LYZ, MACF1, MACROH2A1, MAD2L1, MAEA, MAGED2, MAGT1, MALSU1, MALT1, MAMDC2, MAN2B1, MAOA, MAP1B, MAP1S, MAP2K1, MAP2K2, MAP2K3, MAP4, MAP4K4, MAP7, MAPK1, MAPK3, MAPK9, MAPRE1, MARCKS, MARCKSL1, MASTL, MAT2A, MAT2B, MATR3, MBD3, MCCC2, MCM2, MCM3, MCM4, MCM5, MCM6, MCM7, MCMBP, MCU, MDC1, MDH1, MDH2, MDN1, ME1, ME2, MEPCE, MESD, METAP2, METTL13, METTL2B, MFAP3, MFN2, MGA, MIA2, MIA3, MICALL1, MICU2, MIER1, MKRN2, MLEC, MLF2, MLH1, MMS19, MOCS2, MOGS, MON2, MPG, MPP2, MRE11, MRI1, MRPL18, MRPL43, MRPL45, MRPS2, MRPS21, MRPS26, MRPS6, MRPS9, MRTO4, MSH2, MSH3, MSH6, MSN, MSTO1, MTA1, MTA2, MTA3, MTAP, MTFP1, MTG1, MTHFD1, MTHFD1L, MTHFD2, MTIF2, MTMR1, MTMR2, MTMR3, MTMR9, MTOR, MTPAP, MTR, MTREX, MTX1, MVD, MYBBP1A, MYH10, MYH14, MYH9, MYL12B, MYL6, MYO1B, MYO1C, MYO1D, MYO5A, MYO5B, MYO6, MYSM1, N4BP1, NAA10, NAA15, NAA16, NAA30, NAA35, NACA, NACC1, NADSYN1, NAE1, NAMPT, NANP, NANS, NAP1L1, NAP1L4, NAPA, NARS1, NASP, NAT10, NCAM1, NCAPD2, NCAPG, NCAPG2, NCAPH, NCBP2, NCDN, NCKAP1, NCKIPSD, NCLN, NCSTN, NDC80, NDRG1, NDRG3, NDUFA10, NDUFA13, NDUFA2, NDUFAF3, NDUFS1, NDUFS2, NDUFS3, NECAP2, NEFL, NEK3, NEK9, NELFB, NELFE, NEMF, NEMP1, NEU1, NEURL4, NFKB2, NFX1, NFXL1, NHERF1, NHLRC2, NIBAN1, NID1, NIFK, NIT1, NLE1, NLN, NME1, NMT1, NNT, NOB1, NOC4L, NOL11, NOM1, NOMO2, NONO, NOP2, NPEPPS, NPLOC4, NPM1, NR2F2, NRAS, NRDC, NSF, NSFL1C, NSUN2, NT5C2, NT5DC2, NTMT1, NTPCR, NUCB1, NUCB2, NUCLEOLIN, NUDC, NUDT11, NUDT4, NUDT5, NUMA1, NUP107, NUP133, NUP155, NUP210, NUP50, NUP93, NXF1, NXN, OAT, OCRL, OGA, OGFR, OGT, OLA1, OPA1, OPTN, ORC5, OS9, OSBP, OSBPL1A, OSBPL3, OSBPL8, OSGEP, OTUB1, OTULIN, OXCT1, P3H1, P3H3, P3H4, P4HA1, P4HA2, P4HB, PA2G4, PABPC1, PABPC4, PAFAH1B1, PAICS, PAIP1, PAIP2, PAK4, PANK2, PANK3, PAPSS1, PAPSS2, PARG, PARK7, PARP1, PARP2, PATL1, PCBD1, PCBP1, PCBP2, PCDH7, PCDHGC3, PCK2, PCMT1, PCNA, PCSK5, PCSK6, PCYT2, PDAP1, PDCD2L, PDCD4, PDCD5, PDCD6IP, PDCL, PDE4D, PDE6D, PDHA1, PDHB, PDIA3, PDIA4, PDIA6, PDK3, PDLIM5, PDS5A, PDXDC1, PDXP, PEF1, PEG10, PELO, PEPD, PES1, PEX14, PEX6, PFAS, PFDN1, PFDN2, PFDN4, PFKFB3, PFKL, PFKM, PFKP, PGAM5, PGD, PGK1, PGM2, PGM2L1, PGM3, PGP, PGRMC1, PHAX, PHB1, PHB2, PHGDH, PIK3R4, PIP4K2A, PIP4K2B, PIP4K2C, PIP5K1C, PITHD1, PITPNB, PITRM1, PJA2, PKM, PKN2, PKP1, PLAA, PLBD2, PLCG1, PLD3, PLEC, PLEKHA1, PLIN3, PLOD1, PLOD2, PLOD3, PLRG1, PLS3, PLXNB2, PM20D2, PML, PMM1, PMM2, PMPCA, PMPCB, PMS1, PMVK, PNN, PNO1, PNP, PNPLA6, PNPT1, POF1B, POGLUT2, POGZ, POLA1, POLD1, POLDIP2, POLR1A, POLR1B, POLR1C, POLR2B, POLR2C, POLR2E, POLR2H, POLR3A, POLR3C, POLRMT, POP1, POP4, POR, PPA1, PPAN, PPAT, PPFIBP1, PPIA, PPIB, PPID, PPIL4, PPIP5K1, PPM1A, PPM1B, PPM1G, PPME1, PPP1CA, PPP1CB, PPP1CC, PPP1R12A, PPP1R7, PPP2CA, PPP2CB, PPP2R1A, PPP2R1B, PPP2R2A, PPP2R5E, PPP3CA, PPP3CB, PPP4C, PPP4R1, PPP4R2, PPP5C, PPP6C, PPP6R1, PPP6R2, PPP6R3, PRC1, PRDX1, PRDX2, PRDX3, PRDX4, PRDX6, PREP, PRKAA1, PRKACA, PRKACB, PRKAR1A, PRKAR2A, PRKCA, PRKCD, PRKCI, PRKCSH, PRKDC, PRKRA, PRMT1, PRMT5, PROSER2, PRPF19, PRPF4, PRPF6, PRPF8, PRPS1, PRPS2, PRPSAP1, PRPSAP2, PRRC2A, PRRC2C, PSAT1, PSEN2, PSMA1, PSMA2, PSMA3, PSMA4, PSMA5, PSMA6, PSMA7, PSMB1, PSMB2, PSMB4, PSMB5, PSMB6, PSMB7, PSMC1, PSMC2, PSMC3, PSMC4, PSMC5, PSMC6, PSMD1, PSMD11, PSMD12, PSMD13, PSMD14, PSMD2, PSMD3, PSMD4, PSMD5, PSMD6, PSMD7, PSMD8, PSME2, PSME3, PSME3IP1, PSME4, PSMG2, PSPC1, PTBP1, PTBP3, PTCD3, PTGES2, PTGR3, PTK2, PTMA, PTPN1, PTPN11, PTPN12, PTTG1, PUF60, PUS1, PUS7, PWP1, PXDN, PXN, PYGB, PYGL, QNG1, QSOX2, QTRT1, QTRT2, RAB10, RAB11A, RAB11B, RAB11FIP5, RAB13, RAB14, RAB18, RAB1A, RAB21, RAB27A, RAB2B, RAB30, RAB32, RAB35, RAB3D, RAB3GAP1, RAB3GAP2, RAB4A, RAB5A, RAB5B, RAB5C, RAB6A, RAB6B, RAB7A, RAB9A, RABEP1, RABGGTA, RABL3, RABL6, RACGAP1, RACK1, RAD17, RAD23A, RAD23B, RAD50, RALB, RALGAPA1, RANBP2, RANBP3, RANBP6, RANBP9, RANGAP1, RAP1B, RAP2A, RAP2B, RAP2C, RAPGEF1, RARS1, RARS2, RBBP4, RBBP7, RBM10, RBM12, RBM17, RBM22, RBM27, RBM3, RBM39, RBM4, RBM41, RBM4B, RBMX, RCC2, RCN1, RCN2, RDH11, RDH14, RECQL, RECQL5, RELA, RETREG3, RFC1, RFC2, RFC3, RFC4, RFC5, RFTN1, RGPD1, RHOA, RHOC, RHOG, RIF1, RIOK1, RIOK2, RIOX1, RIPK1, RLIG1, RMDN3, RNASEH2B, RNF126, RNF20, RNF213, RNF220, RNF40, RNGTT, RNH1, RNMT, RNPEP, RO60, ROCK1, ROCK2, RPA1, RPAP3, RPIA, RPL10, RPL11, RPL13, RPL13A, RPL14, RPL15, RPL17, RPL18, RPL18A, RPL19, RPL22, RPL23, RPL26, RPL27A, RPL3, RPL30, RPL31, RPL35A, RPL36, RPL36AL, RPL4, RPL5, RPL6, RPL7, RPL7A, RPL7L1, RPL8, RPL9, RPN1, RPN2, RPP38, RPS13, RPS14, RPS16, RPS17, RPS18, RPS19, RPS2, RPS20, RPS21, RPS25, RPS26, RPS27A, RPS28, RPS3, RPS3A, RPS4X, RPS4Y2, RPS5, RPS6, RPS7, RPS8, RPS9, RPSA, RRAGA, RRAGB, RRAS2, RRBP1, RRM1, RRM2, RRP1, RSL1D1, RTCA, RTCB, RTRAF, RUFY1, RUVBL1, RUVBL2, SAAL1, SACM1L, SAE1, SAFB, SAFB2, SAMHD1, SAP18, SAR1A, SARNP, SARS2, SART3, SATB2, SBDS, SBF1, SCAMP3, SCFD1, SCRIB, SCRN1, SCYL2, SDF2, SDF2L1, SDF4, SDHA, SDHB, SEC11A, SEC13, SEC22B, SEC23A, SEC23B, SEC23IP, SEC24A, SEC24C, SEC31A, SEC61A1, SEC61B, SEC63, SEL1L, SEMA3C, SERBP1, SERPINB1, SERPINB12, SERPINB4, SERPINB6, SERPINH1, SET, SETDB1, SF3A1, SF3A2, SF3A3, SF3B1, SF3B2, SF3B3, SF3B6, SFN, SFPQ, SFXN1, SFXN2, SFXN3, SFXN4, SH3GL1, SH3GL2, SH3GLB1, SH3GLB2, SHC1, SHCBP1, SHMT1, SHMT2, SHPK, SHTN1, SIGMAR1, SIN3A, SIRAL1, SIRT1, SIRT2, SKIC2, SKIC3, SKIC8, SKP1, SLAIN2, SLBP, SLC16A1, SLC1A5, SLC25A1, SLC25A10, SLC25A11, SLC25A13, SLC25A20, SLC25A22, SLC25A4, SLC25A5, SLC27A4, SLC2A1, SLC35B2, SLC3A2, SLC4A1AP, SLFN11, SLK, SMARCA4, SMARCA5, SMARCB1, SMARCC1, SMARCC2, SMC1A, SMC2, SMC3, SMC4, SMCHD1, SMS, SND1, SNRNP200, SNRNP40, SNRNP70, SNRPA, SNRPA1, SNRPD2, SNRPD3, SNW1, SNX17, SNX27, SNX4, SNX6, SNX9, SOD1, SORD, SORT1, SP1, SPAG5, SPAG9, SPART, SPCS2, SPDL1, SPINDOC, SPNS1, SPTAN1, SPTBN1, SPTLC1, SRBD1, SRC, SRM, SRP14, SRP54, SRP68, SRP72, SRP9, SRPK1, SRPK2, SRPRA, SRPRB, SRRM2, SRRT, SRSF1, SRSF11, SRSF2, SRSF3, SRSF4, SRSF5, SRSF6, SRSF7, SRSF9, SSB, SSBP1, SSR3, SSR4, SSRP1, SSU72, STAG2, STARD7, STAT1, STAT3, STIP1, STK10, STMN1, STOML2, STRAP, STRIP1, STRN, STT3A, STT3B, STUB1, STXBP2, STXBP3, SUB1, SUCLG2, SUDS3, SUGT1, SULT1A3, SUMF2, SUPT16H, SUPT5H, SURF6, SYMPK, SYNCRIP, SYNGR2, SYNRG, SYVN1, TAB1, TACC1, TACC3, TAF15, TAGLN2, TANC1, TARDBP, TARS1, TARS2, TBC1D15, TBC1D17, TBC1D20, TBC1D4, TBC1D9B, TBCB, TBCD, TBCE, TBL2, TBL3, TCEA1, TCEAL3, TCEAL4, TCERG1, TCOF1, TCP1, TDP2, TDRKH, TECR, TERF1, TERF2IP, TES, TFAM, TFG, TFRC, TG, TGFBRAP1, TGM1, TGM3, THADA, THBS1, THEM6, THOC2, THOC3, THOC5, THOP1, THTPA, THUMPD1, THUMPD3, TIMELESS, TIMM17B, TIMM21, TIMM44, TIMM50, TJP2, TK1, TKFC, TKT, TLE1, TLN1, TLN2, TM9SF3, TMED10, TMED4, TMED7, TMEM11, TMEM43, TMOD3, TMPO, TMSB4X, TMX1, TMX4, TNC, TNFAIP8, TNPO1, TNPO2, TOM1, TOMM20, TOMM34, TOMM40, TOMM70, TOP2A, TOP2B, TOR1A, TOR1AIP2, TOR1B, TP53BP1, TPI1, TPM3, TPM4, TPP2, TPT1, TRA2B, TRAF2, TRAP1, TRAPPC12, TRAPPC3, TRAPPC5, TRAPPC8, TRIM21, TRIM25, TRIM28, TRIM33, TRIM65, TRIP11, TRIP12, TRIP13, TRIP6, TRIT1, TRMT1, TRMT10C, TRMT112, TRMT1L, TRMT2A, TRMT5, TRMT6, TRMT61B, TRMU, TRUB1, TSC2, TSC22D2, TSEN2, TSFM, TSLIG3A, TSLIG3B, TSN, TSNAX, TSPYL1, TSR1, TSR3, TST, TTC1, TTC13, TTC27, TTC39A, TTC4, TTF2, TTLL12, TUBA1A, TUBA1B, TUBA1C, TUBA3C, TUBA4A, TUBB, TUBB2A, TUBB3, TUBB4A, TUBB4B, TUBB6, TUBG1, TUBGCP2, TUFM, TUT4, TWF1, TWF2, TXLNA, TXLNG, TXN, TXNDC5, TXNL1, TXNRD1, TYMS, U2AF1, U2SURP, UBA1, UBA2, UBA3, UBA6, UBAC2, UBE2E2, UBE2K, UBE2M, UBE2N, UBE2NL, UBE2O, UBE2Q1, UBE2R2, UBE2S, UBE4A, UBE4B, UBL7, UBQLN4, UBR4, UBR5, UBR7, UBXN1, UBXN4, UCK2, UCKL1, UFD1, UFL1, UGDH, UGGT1, UGGT2, UHRF1, UIMC1, UMPS, UNC45A, UPF1, UQCRC1, UQCRC2, UQCRFS1, URGCP, URI1, USO1, USP11, USP14, USP15, USP19, USP24, USP34, USP39, USP47, USP5, USP7, USP8, USP9X, VARS1, VBP1, VCL, VCP, VDAC1, VDAC2, VIM, VPS13A, VPS16, VPS26A, VPS26B, VPS29, VPS35, VPS36, VPS4A, VPS4B, VPS50, VPS51, VPS52, VRK1, WAPL, WARS1, WASF2, WASHC2A, WASL, WDHD1, WDR1, WDR18, WDR26, WDR37, WDR41, WDR44, WDR45, WDR62, WDR70, WDR73, WDR77, WDR81, WDR91, WIPI2, WNK1, WRNIP1, XAB2, XIAP, XPO1, XPO5, XPO7, XPOT, XRCC5, XRCC6, XRN1, YARS1, YARS2, YBX1, YBX3, YES1, YOD1, YTHDC2, YWHAB, YWHAE, YWHAG, YWHAH, YWHAQ, YWHAZ, YY1, ZC3H15, ZC3HAV1, ZDHHC6, ZFYVE16, ZFYVE9, ZNF598, ZNF622, ZNG1A, ZNHIT6, ZRANB2, ZSWIM8, ZW10, ZZEF1
